Paper: PMC4780262
Gene lists read by software from the paper's tables and supplementary files (Rummagene). Names were converted to human gene symbols, whatever the organism studied; row order is not kept.

Column: v1.xml-Table_1-MTase
Genes (10): DNMT1, DOT1L, EHMT1, KMT2A, KMT5A, NNMT, PRMT3, PRMT5, SETD7, SUV39H2
